Paper: PMC12699878
Source: Rummagene, which extracts columns of genes from supplementary tables. Genes are given as human symbols even where the study used another organism, and not in the table's order.

Column: 12864_2025_12201_MOESM2_ESM.xlsx-S4-Unnamed_10
Genes (5): ENPP4, KLHL20, A1CF, MEP1B, MET

Column: 12864_2025_12201_MOESM2_ESM.xlsx-S5-Unnamed_10
Genes (751): YWHAE, PARP1, TARS1, CPAMD8, RPS23, HLTF, RARS1, EIF2A, TMED10, SUSD2, KCNMA1, RPL10, ETV1, ATP6V1D, YTHDC2, ELOC, EFHD2, RPS21, PRMT8, LSM6, NDE1, GPX1, CISD2, PRICKLE3, DYNC2H1, FA2H, SNRNP200, PPT2, SLC13A5, KPNB1, ABCC1, RPL32, SRRM2, HEBP2, PSMD7, POLA1, DR1, SNRPD1, RPS14, RNF213, AQR, AQP9, PCED1B, DNAJC1, DNAJB1, ACP5, CPD, HYAL1, SIX6, CNOT7, LRP2, DZIP1, NAA15, PSMC3, CAP1, STX17, DDX52, DDX18, XPA, EFTUD2, ANLN, EIF3E, MTMR14, PTER, DLAT, MCC, RTEL1, MDH2, MRPL11, SNW1, GCN1, CORO6, RPL15, UTP23, DPY19L3, FAP, P4HTM, FARSB, SKIC2, GNL2, PIKFYVE, MEP1A, SUCLA2, TXLNA, ARL3, RANGRF, SUPT6H, TMPRSS2, PPIL3, LMAN1, NID2, PTPN13, FCHSD2, THBS4, GAMT, RGS1, HDAC2, ACSBG2, RPL37, CYC1, RPL7, ABCA3, CCT5, MCTP2, SMC3, NKAP, PDE3A, ANGPT1, ZCCHC24, ABCF3, RPL21, COG2, APP, NID1, PSMA7, ACE, KMT2B, CCDC77, FBXO4, PLK1, ENAH, LTBP1, DUSP16, KDM2B, EIF2B5, SF3A1, NUP93, WBP11, DYRK2, PCSK7, TXNRD3, MYO15A, PBRM1, ADD1, PARD3, DDX27, NARS1, SMTN, METAP2, RBM45, UBXN1, NACA, FRA10AC1, CRIM1, NAPEPLD, FBN2, LIM2, SLC17A7, USP15, SLC4A1AP, POLR2A, PGD, AVIL, RPS13, GTF2H1, TP53I3, PNO1, FH, AKR1B1, NDUFS8, MACROD1, GNPTG, RBX1, JAZF1, MFAP1, TRMT112, WDFY3, HPCAL4, PRP4K, ADCK1, PCF11, COX5A, PHF5A, ARL1, OSTF1, DDRGK1, ZRANB2, TRIM71, MICOS10, STT3B, ZNF622, ETF1, SIAE, CAMK4, RASEF, NAA35, GLO1, SRSF3, TEKT2, ABLIM1, PLCG2, KCNH3, PSMA3, SART1, COL1A1, POLE, POLR1A, EEF1B2, UBE2G2, NOP56, ATP5F1E, WDR86, TRAF6, SLC36A2, FSHR, WDR47, DNAJC2, NPC2, PES1, RPL38, RANGAP1, GCDH, DNAJA4, NOS2, SDCBP, TMEM258, CLUH, NAA40, RANBP1, UQCRB, NOB1, SNRPB, SVEP1, PSMB2, RPS3, HSD17B10, ARCN1, CWC27, PRPF40A, SRPRB, CALB1, RPS18, MMP25, OSCP1, IP6K3, TAF1, HDLBP, PAM, EDF1, NFRKB, ACP3, MAN1A1, RAC1, FES, XPO1, FGFR1, BYSL, SPCS1, SMARCA5, PC, RPS15, POLE3, CWC22, RPL8, TGM6, MGST1, RPL23A, ZFYVE21, NDUFA9, RBMX2, TOMM20, COL2A1, PFDN2, NDUFA12, CNOT1, GLRX3, CDC42, ANPEP, TET1, SBNO1, CPEB3, CCT6A, PIP4K2B, NCAPD2, MED8, PLS1, PPP3CA, RNMT, PPM1B, NDUFS7, DBNL, TRAPPC12, TNC, TNK2, SLC6A6, TP53BP2, CPSF6, PSMD12, POLR1D, HMCN2, PSMD13, FARSA, PTPRF, AHSA1, TOMM70, RPL10A, DRC9, ARL6, RPA2, NOC2L, RRS1, KATNAL2, PHB2, LITAF, VPS37A, FKBP7, ADRM1, SRRT, DLD, KIF13A, PPA1, RPL36, IK, LAMC3, SSR4, KIF21A, DHX38, TBL3, SF3A3, RAB21, SF3B4, SNRNP40, CEP43, TRIP12, CHMP5, DPF3, DDX50, MANF, UFM1, CWF19L2, SDHC, GTF2B, PAPLN, SUDS3, NRBP1, CTSZ, SMARCE1, A1CF, RFX6, WDR7, GBF1, ELP1, BRF1, TELO2, MYO3A, GUCY1A2, UHRF1, PLA2G7, DNMT1, GART, ARPP19, NDUFS4, LZTFL1, ARHGEF17, CNIH1, SSRP1, PIN1, MMAB, SERPINB1, IBTK, SRP14, ATAD5, SERF2, ZMAT5, SLC1A1, TIMM44, SUMF1, PSMD3, SF3B6, EIF5B, GLB1, RBM25, SLC39A7, CTH, RFC4, AIFM1, CECR2, COX5B, PSMC6, GALNT1, FSTL1, LRP4, LETM1, HSPA8, TMEM147, HNRNPUL1, MYO7A, LAMP1, PDIA3, EIF3B, DPH5, USP4, TENT5D, NDUFA6, TMCO1, TDP1, TOP3A, RPL11, EXOSC5, CREB3L3, PSMB1, EEF2, PRDX4, BPTF, CEP290, CCDC6, RAP1B, VARS1, ALDH18A1, LASP1, GPATCH4, CRCP, SLC39A6, NOP58, HBS1L, RTF1, B4GALNT4, SF3A2, CCT8, PITPNM2, RPL28, RPL37A, ZMAT2, PSMB6, RPN1, DYNC1I2, RPL36A, PELI1, NFS1, PSMB7, VPS54, RPL31, TRMT61A, PSMD6, PCSK1, KIF19, EIF5AL1, DERA, TPP2, ZRSR2, SSR2, SETD2, PRDM13, PCCB, EGR1, TFIP11, MFSD12, FBN1, DMTF1, KIAA0319L, CAPSL, RPL18, RIOX2, TMEM131, BICD2, PSMB5, MEF2D, PTPRJ, ELOB, VPS13D, SKP1, KLKB1, RBM26, NDUFS3, AFG2A, EIF2S2, COG8, CCND3, YTHDC1, RIMBP2, OSTC, UNC5A, TLN1, GTPBP4, NDUFV2, NUP107, CHID1, LEMD3, DIMT1, ACBD3, WDR3, NME7, GSS, EIF2B4, LMF2, OTOF, NOP2, SEC31B, LSM5, NDUFA13, SVIL, GRN, RPSA, GCLC, MVP, THBS1, EIF2S3, CUX1, LSM3, FAT4, CNBD2, FOXK1, DDX39B, MAP3K12, SLU7, POLR2B, DAZAP2, CDK2AP2, EIF3K, BAZ2B, DRAP1, EML6, NANOS1, SPSB1, FKBP2, PSMB4, RBM19, ATF7, RPL6, KIF16B, RNF11, EHD1, PDCD10, YIF1B, TAF5, PTPRC, DDOST, NOL6, OTUD6B, ZDHHC1, CALR, PKD2, GNL3L, ZNFX1, RPS24, MEX3B, KCTD6, LAMB2, PTPRN2, ERP44, MDH1, VDAC2, HTATSF1, DBI, HSPE1, PPP1R8, HMCN1, MYCBP, DUSP8, IDH2, TOP2A, PIGN, MORN4, PSMB3, PDE2A, SCCPDH, EIF3L, CSDE1, PXDN, RPL7A, CREB3L1, EIF3C, NUDC, ARHGAP15, SRP72, FGFR3, HAT1, RPS25, RPS5, NDUFA5, ATP5F1C, CRIP1, HECTD2, COQ2, FOXRED2, SNRPA1, ZC3H10, RBBP6, MMP16, CARS1, IFT54, DNAJA2, NDUFAF2, ABCF1, GINS4, BLOC1S1, EPHA7, MLX, ARFGEF3, SNX2, RPL17, ALDH7A1, TXNDC12, KCNC4, TRIB2, SUMO1, FAXC, CHMP1B, PPP1CB, CNOT4, GPS1, HSPD1, RPL4, HEXD, POLR2I, MMP27, MDGA1, MET, GTF2A1, LGMN, HM13, DKK3, UTP11, TRAF5, CRNKL1, CNOT3, MCM5, RPS11, UCHL3, MFSD11, RFC3, NDUFS1, FMN1, NFX1, EIF3G, CTSB, RPS20, SEL1L, PPIB, NCBP2, CSK, ETFA, RPL14, CCT7, METTL4, RPL27A, PTGR1, SPOCK2, LIG1, UBR4, EIF3J, EPRS1, SRF, KIF15, CBS, RUNDC1, EIF3H, SET, FGD4, NOP16, UPF1, PDIA6, AGO2, DRG1, RPS16, SMPD4, PTPN11, FBLN2, METTL13, SLC7A9, KRTCAP2, CCT4, NLK, KAT6B, ENGASE, HARS1, CEBPZ, SPSB3, GLCE, TYW1, RBM42, TRMT9B, GGNBP2, BHMT, AKIRIN1, RERE, RPL27, TRANK1, ZFP36L2, SEC61G, RPLP2, LUC7L3, DIDO1, SNRNP70, ZER1, MCM7, NEMF, DDX11, RRM2, PHB1, SEC61B, WDR37, DNAH1, PTCHD3, ALDH4A1, RASA1, MYOF, PPIC, EEF1D, KCNH8, RFC1, RABEP1, EIF3A, LEO1, PPIH, DYNC1H1, MED19, GGT1, CHAF1B, RRP1, KLF7, PSMA2, PDP2, PSMA5, EIF4E, DDX23, CSRP1, DHX8, IDH1, FKBP8, RPS10, SUPT16H, OXT, PSMD1, RAB9A, UBR5, GABBR2, SPAST, PPIE, MGAT5, PA2G4, ADGRD1, PSMD11, ECE1, GRIN1, DUS3L, PGK2, HNRNPR, RGS10, MED4, TTC39C, U2AF2, LIMS2, ASAH1, TIMM17B, SRSF12, COL5A2, EFHB, MAP3K2, FXR2, PPP1R12B

Column: 12864_2025_12201_MOESM2_ESM.xlsx-S6-Unnamed_11
Genes (218): APP, PHB2, DR1, PDIA6, NR2E3, TOMM70, CCND3, NOP58, KRTCAP2, EIF2B2, ZCCHC4, KATNAL2, PTGR1, PC, MCM7, IDH1, GAMT, LETM1, AKR1B1, MED22, MRPL11, TUFM, CAD, ATAD3A, MEF2D, NOC2L, PPIB, NAA11, GORASP2, TYW1, PWP1, EXOSC9, BCAS2, EXOSC5, NDUFA7, SERF2, METAP2, ANKRD16, PUS10, PPIH, RANGRF, IQCK, AHSA1, SCO1, AFG2A, ZFYVE21, LRP4, PTPN13, CCT4, MRPS35, CCT8, RRP1, SNRPB, RBM19, KIF16B, LSM6, NUDT9, DNAJB1, RNMT, DOHH, NCBP2, TRIB2, STT3A, CALR, MCMBP, ABCD2, RANBP1, HSD17B10, DPYD, MPC1, PRMT8, SF3B5, TOMM20, EGR1, RUNDC1, UBR7, PBDC1, SNRNP200, ASAH1, PSMA5, A1CF, TENT5D, PPAN, ALDH18A1, AK6, SSR2, MSI1, PDIA3, SNRPD1, SRSF1, DUSP8, PROC, LEO1, PPIE, PAM, NIFK, DPM1, UTP3, DRG1, ABCE1, THBS1, CNOT7, WDR3, MNS1, LSM5, PITPNM2, RIOX2, HSPE1, TCEA1, SF3A1, QTRT2, DDX23, SPSB1, ERP44, TM7SF2, PSMA7, OTOF, PIN1, RPN1, RNF11, METTL4, RARS1, HSPD1, NDE1, KDM1A, AMT, ZCCHC24, TJP1, RC3H1, EXOSC1, RTCB, ALDH4A1, NOP56, B4GALT7, CDO1, KIF23, TRMT112, RBM45, NOP16, SRPRB, DBNL, EBNA1BP2, PHF10, CRKL, LMAN1, BHMT, CNDP2, LSM8, SRRT, POLR3H, ACP3, COG8, BOP1, FXR2, CSRP1, SSR4, MRTO4, RRS1, CAPSL, CRNKL1, PGK2, EXOSC8, VBP1, TMED10, SPEF2, KHDRBS3, MAD2L1, EIF2S2, CRIP1, PARP1, CCT6A, PTER, DPY19L1, SEC61B, KYAT3, SEC61G, ATM, RBX1, NAPEPLD, E2F8, TCF4, RERE, TXNDC12, SUV39H2, ADD1, PHB1, MAGOH, LLGL1, NPEPL1, GINS4, LZTFL1, FOXRED2, OSTC, CREB3L1, RASEF, GART, FKBP7, MEIG1, PCNA, DBI, RING1, PDE2A, BICD2, ROMO1, PTCHD3, DARS1, TCP1, PCSK7, PES1, GNL3L, SF3B6, SMTN, NOP2, P4HTM, GPN1, SPOCK2, RRM2, RUVBL2
